Paper: PMC10081507
Source: Rummagene, which extracts columns of genes from supplementary tables. Genes are given as human symbols even where the study used another organism, and not in the table's order.

Column: NIHMS1871593-supplement-Table_S1.xlsx-tumor_downregulated-GeneSymbol
Caption: significantly dysregulated (FDR adjusted p value < 0.05, Log2 fold change >3 or <−3) (**Table S1**)  Table S1: Significant differentially expressed membranome genes between GBM cell lines and primary tumors. Tumor_downregulated: Membranome genes downregulated in GBM primary tumors compared to cell lines. Tumor_upregulated: Membranome genes upregulated in GBM primary tumors compared to cell lines
Genes (372): TMPRSS11D, ZACN, SLC22A9, TRHR, MUC21, HTR7, C20orf141, OR5B2, FXYD4, TAS2R43, SLITRK6, FCRL4, ROS1, CLEC6A, MC2R, TMEM92, SLC22A10, SLC30A8, TNFSF4, TMEM82, PERP, CNGB3, TAAR5, CD300E, IL23R, CCR3, GLP2R, ALPP, LRRC15, PANX3, TSPAN19, NLRP6, CTAGE6, SLC2A2, SLC13A1, TNFRSF12A, IFITM5, TNFSF11, ABCG8, SLC22A16, TNFRSF17, LRTM1, OR52N2, TSPAN4, MSLN, STRA6, CALHM3, SCN10A, SLC28A2, SFT2D2, GABRA6, RHAG, TAS2R60, ACSM1, TMPRSS12, CTAG1B, IL9R, OR2H1, GYPA, BSND, OR2A4, OR51B4, HCRTR2, MLNR, OR4C6, MS4A1, GPR157, IL31RA, SIRPD, SIGLEC15, TAS2R30, OR6B2, IGLL1, HIGD2B, GPRC5A, TAS2R46, ANXA2, LY6D, FAP, NPBWR2, GPR52, BDKRB1, TSPO2, ABCC2, FXYD5, LPAR3, TSPAN10, AVPR1B, COL13A1, MME, ODF4, MEP1B, OR9A2, SLFN14, SCTR, TMEM171, TNFRSF9, PTPRQ, SUCNR1, FAM187B, VN1R5, NLRP1, XCR1, CD274, PSCA, TAS1R2, RAET1E, CXorf65, OR52E2, TAS2R8, HAS1, OR1G1, KCNA7, CD200R1L, ULBP2, DCST1, SLC6A5, GPR32, ANPEP, TSPAN1, TAS2R40, AMHR2, ART1, SLC22A13, KIR3DL1, SYT10, MRGPRD, CTAGE4, HEPHL1, SLC10A1, PROKR2, OR1L3, KLRC1, GPR31, MS4A3, SLC2A7, EPHA1, TYRP1, ART4, FFAR1, SLC5A2, TMEM174, CRLF2, OR2T33, OR9A4, MAS1, CLCA2, FMR1NB, TSPAN16, GUCY2F, OR56B1, OR2B11, TMCO2, DCBLD2, OR56B4, CATSPER1, OR2L2, OR5K2, EPHA2, FCRL5, CLCA1, NPHS2, KIR3DL2, OR1Q1, HTR3C, OR52B6, MPZL3, SCUBE1, ZNG1E, TAAR6, IL7R, C1orf185, MTNR1B, OR3A3, CEACAM3, CNR2, XKR3, CLEC12B, PRSS21, ITGB6, OR2C3, CD96, RXFP2, CLEC4D, SLC5A7, EPGN, ANO9, EREG, TNFRSF13B, KCNN4, C9orf57, LY6K, TRPA1, CLEC4M, IL36R, OR52K1, OPRM1, TMPRSS11F, CLEC4C, MUC15, CD55, F2RL2, MS4A10, KCNA10, ACKR5, AVPR2, CTAG2, SIGLEC6, GHRHR, ITGA3, TRPV5, OR52I1, SLCO4C1, SLC18A2, LIPH, GP9, GPR87, SLCO6A1, UGT3A2, HRCT1, TAS2R3, GPX8, CHRNG, CR2, SLC28A3, OR1J4, CMKLR2, KIR2DL4, SLC26A5, OR52W1, GPR78, SLC17A1, ALG11, ITGA11, TYR, SLC17A3, KCNK16, OR2K2, SCNN1A, HYAL4, OR2A1, HTR3D, OR52D1, RTP3, KIR2DL3, SLC15A1, NCR1, UPK1B, CCR8, OR14I1, CD70, APCDD1L, CASR, GPRC5D, PBOV1, SLCO1B3, GABRR3, NPHS1, MS4A2, GGT6, MPZ, TNFSF15, SLC5A8, PROCR, OR51B5, OR3A1, RXFP3, LRRC8E, MUC16, MC3R, SLC5A10, RAET1L, ATP8B3, SLC26A3, OTOP2, TAS2R1, TMPRSS11A, TMEM40, DSG3, FCRL3, ABCB5, NIPAL1, LY6G6F, MRGPRX3, TM4SF4, SLC30A2, ITLN1, IL22RA1, TEDDM1, OR2AE1, KIR2DL1, CD164L2, TREH, NPFFR2, TNFSF18, AMIGO2, FSHR, TMEM89, OR1K1, OR1J2, TM4SF5, STEAP1, GPR15, SLC23A3, TMC3, ZP1, ATP8B1, OR1N1, NRG1, PTCHD3, KCNJ15, NPFFR1, LYPD6B, TAS2R50, ITGA8, CALCR, GPR149, MYEOV, NPBWR1, SLC36A2, P2RY10, GJB7, POPDC3, NRG4, KASH5, GPR25, TM4SF19, KIR2DS4, OR2M4, ZPLD1, SSTR4, FCRL1, OR52K2, GFRA4, CD1B, CLDN14, GYPB, TMEM190, TNFSF9, HAVCR1, KLRG2, LAYN, MICA, TAS2R42, TPO, AQP10, CR1L, CLDN16, NPR3, GPR101, PTGER2, SLC22A25, TMEM95, FCRL2, OR11H4, OR5B12, CAV1, PTGFR, TAS2R13, OR2T4, COL17A1, REDIC1, SPACA3, PLAUR, SLC6A19, ENPP7, TAAR8, OR2T8, TACR3, CNTNAP3, ATP4A, CD163L1

Column: NIHMS1871593-supplement-Table_S1.xlsx-tumor_upregulated-GeneSymbol
Genes (573): AGTR2, SLC4A5, SLCO1A2, GPR34, KCNF1, PI16, GABRA1, FCGR3A, LGR6, AQP1, MS4A6A, SCN2A, GPR174, TMEM163, KCNS1, RYR3, IL17RD, CACNA1E, PLLP, SEMA6C, CHRNA1, SYT7, CALY, HHATL, SYT5, DSCAM, ANO5, SV2B, CD38, KCNC2, SLC4A4, SEMA5B, FAM163A, PDPN, SIGLEC1, GREB1, GPR62, NPR1, PTH1R, SCNN1B, OCA2, GPC5, P2RY13, SEMA6D, KCNT2, MSR1, ABCC9, CHODL, GRM3, CNTNAP2, ENTPD1, S1PR1, ENPEP, APLNR, TMEM176A, RYR1, TYROBP, GLB1L2, SYT6, GABRG2, DPP6, SLCO2B1, C1orf162, CNTN2, MYCT1, SPNS2, KCNJ16, PCDHA4, PRRT4, CA14, PAG1, GRIA4, FLRT1, CD163, BTNL9, GRIN2C, UNC5A, SLC10A4, GFRA2, NLGN3, DSCAML1, GABRA5, SYNPR, PLP1, CNIH2, SNN, GPR17, OPALIN, SLC38A3, SLC13A3, IGLON5, FOLH1, ATCAY, NTRK1, TMC8, KCNJ10, LRRTM3, NKAIN1, ADCY5, FAIM2, PCDH12, IGSF9, NTRK2, LRRC66, LRP2, SCN7A, GRM1, IL17RB, CACNG1, GLRA2, EDNRA, CSF1R, CNGA3, SLC6A17, SLC5A11, DLL1, GABRB2, GPR88, GRIK5, P2RY12, CLEC14A, TMEM108, SCN3B, LIFR, SLC6A12, KCNMB2, SLC24A5, KCNH8, GPR155, CD4, FGFR3, SYT17, SYT3, KCNA6, ADAMTS4, CNTN3, ABCC8, GPM6A, SLC26A7, PCDH10, ICAM2, SYT4, MARVELD3, SIGLEC10, CACNG7, SIGLEC8, DNER, RIC3, RGR, CLDN5, ASTN2, LRP4, JAM2, KLRC3, SLC39A12, ESAM, TMEM229B, SYT13, LILRA2, TSPAN31, P2RY1, CACNA1B, LMTK3, KCNN3, ERBB4, TTYH2, OMG, FXYD6, CNTNAP4, GRID2, FXYD1, SYT9, SCARF1, KCNC1, SLC32A1, PLXNA4, TLR2, HEPACAM, DPEP1, SYT11, MEGF10, SORCS3, VANGL2, NRXN1, ADCY2, SIGLEC9, PTPRO, ITGAM, SLC7A7, SIDT1, HLA-DOA, GPR158, EMCN, ITGAL, LAIR1, LRRC55, LRIG1, ATP2B2, RAMP3, EFNB3, PCDH19, CD53, CALCRL, LRRC8B, GRM5, SEZ6L, PODXL2, ANKRD22, MMD2, CRHR1, EPHB1, ACE, PCDHGA12, TECTA, RET, ABCA3, ATP2B3, SLC4A10, TRIL, NPY2R, SDC3, IL3RA, SCN1A, ATP10B, CLRN1, NNAT, LRRC3B, SEMA6A, MOG, TMEM151B, LRRC4C, KCNMB4, ADAM11, PTPRC, PCDHA1, TNFSF12-TNFSF13, CD300A, LRRN3, CACNA2D2, JPH4, LILRB4, CYYR1, SIRPB2, TSHR, CRB1, CADM2, FRY, FLT1, ADCYAP1R1, NOTCH3, RNFT2, PLEKHB1, KCNC3, MCHR1, FREM2, IGSF1, JPH3, HAVCR2, LRFN2, GRIK1, IGSF6, EPHA10, CNTN1, C19orf38, GRIN1, CACNG3, TMEM151A, BCAN, NRCAM, IL20RA, PCDH15, NOTCH4, GPR37, CD93, DAGLA, SLC18A3, PCDH11X, MEGF11, CNTFR, SLC7A2, ATP1A2, GPM6B, CDH5, CD86, LPAR5, DLK1, KCNJ8, CHRM1, PTPRD, ADCY4, NKAIN4, PCDHGC3, NRG3, ATP1B2, TMEM145, SLC1A3, PDGFRA, BEST3, CACNA1I, LRRC25, ELFN1, SEZ6, DSEL, GLRA3, RAMP2, PCDHAC2, ACHE, PCDH17, RHBDL3, MASP1, CHRNB2, LYNX1, GABRD, ATP13A4, CNTN4, TLR10, SCN4B, ITGAX, CD101, CSPG5, FPR3, SLC1A6, NFAM1, PTPRZ1, ECEL1, NCAM1, SORCS1, TREM2, IGDCC4, NLGN4X, CDH10, PAQR6, ENTPD2, SLC35F1, CX3CR1, ST14, KCNA5, LRRN1, EGFR, CACNA1D, C14orf132, LRRN2, NRXN2, PPAN-P2RY11, LGR5, KCNH3, FNDC5, SMPD3, KCNQ1, LINGO1, SLITRK2, FAM171B, SLITRK3, SUSD3, CACNA1G, IGDCC3, VSIG4, CACNG4, SYP, SFT2D3, ITGB8, SLC24A4, PCDHGC4, ABCG2, MAG, GSG1L, TMCC3, ATP13A5, HIGD1B, KCNE3, KCNJ11, SVOP, FAT3, NINJ2, SLC17A8, SLC17A7, ROBO4, GALR1, THSD7A, KIAA0319, GPC3, CD14, VIPR2, MAL, SLC11A1, SLC19A3, HVCN1, APCDD1, ADRB1, SLC2A13, HRH3, SLC2A5, ATP1A3, KCNJ4, SLC6A1, GJA4, DLL4, CDH22, PCDHA2, DDR1, TSPAN12, INSR, PCDH8, PROM1, TMEFF1, CACNA1H, KCNA1, LRFN1, FOLR2, SLC30A10, LY6H, ASPRV1, GPR37L1, SLC24A3, LONRF2, GPRC5B, SLC6A3, PCDHA6, KCNN1, LRRC4, KCNQ2, NOTCH1, TMEM132E, RHBG, C10orf105, SLC1A2, ACVR2B, PCDHA11, SDK2, SEMA5A, NKAIN2, NALF2, GABRG1, CHRNA4, ADCY8, IGSF11, PLD4, AQP4, TNMD, DLL3, TMEM125, CHL1, GRIN2D, FGFR2, SLC4A8, LHFPL4, SEMA4A, SLC8A3, TRPC6, NTSR2, MPEG1, BMPR1B, NCKAP1L, ITM2A, GRIA2, ATP8A1, CNTNAP5, CD34, FCER1G, KCND2, TMPRSS9, CD84, MFAP3L, TMEM176B, CSF3R, DCC, ADCY1, PLVAP, ANO3, SLC15A2, CDHR1, PCDH9, KCNT1, GRIA3, SLC8A2, ASTN1, FXYD7, PTPRN2, FLT4, TMEM132B, MERTK, GPR12, REEP1, AQP6, DCHS1, KDR, EDNRB, DLG2, KCNK10, KCNJ9, SLITRK1, TSPAN11, TRPV1, SLC22A17, KCNN2, KCNH2, PTCH2, SORL1, LRRTM4, KCNK3, ENHO, SLC40A1, SLC7A14, GABRB3, PTPRT, CA4, LRTM2, SCN2B, ROBO2, SLC6A9, PLXNB1, CDH20, SYT2, GJB6, VSTM2B, CSMD1, CADM3, SLC7A3, GRID1, GABBR2, LILRB1, PRIMA1, PCDHA10, DPP10, FCGR1A, TMEM169, MFRP, STOML3, LST1, GRIK2, RGMA, LSAMP, STXBP5L, KLRC2, TTYH1, GRM7, TMIE, NPTXR, STAB1, GRIK3, CRB2, CELSR2, MS4A4A, GRIK4, TMEM204, APOLD1, LRP1B, OPCML, GRIA1, CLEC5A, GPR4, LRRC4B, CLDN10, TSPAN7, PTAFR, LRRTM2, TMEM144, LRRTM1, SLC6A11, IL10RA, AQP5, LILRA4, GJB1, SLC17A6, FCGR2B, SCN3A, TLR7, LPL, TMEM196, EPHA7, CX3CL1, PCDHGB6, SLCO1C1
